Source: Rummagene, which extracts columns of genes from supplementary tables. Genes are given as human symbols even where the study used another organism, and not in the table's order.

Genes (9): RAD54L BRCA1 CDK12 PALB2 CHEK2 BRIP1 FANCA RAD51B BRCA2
Column: 41591_2025_3961_MOESM1_ESM.pdf-38-Genes

Paper: PMC12705445
